Source: Rummagene, which extracts columns of genes from supplementary tables. Genes are given as human symbols even where the study used another organism, and not in the table's order.

Genes (24): C9orf72 SORL1 APOE KCNQ1 ADAM10 PSEN1 ABCA7 ABI3 ARSA AKAP9 NOTCH3 MAPT GRID2IP APP TTC3 PLCD1 TREM2 PLD3 GBA1 TM2D3 MME VPS13C TNK1 CSF1R
Column: MCS003491Coc.nxml--Gene
Caption: risk alleles (Fig. 1). Individual cases are discussed next, with variants identified summarized by **Table 1**  Variant tableAPPC9orf72ABCA7APOEPSEN1ARSAMAPTGRID2IPCSF1RPLD3ABI3SORL1TREM2AKAP9GBAVPS13CPLCD1NOTCH3ADAM10TTC3MMETM2D3TNK1KCNQ1

Paper: PMC6913143
